Paper: PMC9163427
Source: Rummagene, which extracts columns of genes from supplementary tables. Genes are given as human symbols even where the study used another organism, and not in the table's order.

Column: main.nxml--Gene_annotation_of_vector_integration_site
Caption: 2/15 mapping at distant sites (>65,000 bp) from the neighboring genes and lacking annotation (**Table 1**)  Characterization of shRNA integration in host DNAFLRT2ABCC4VPS52BRENEO1ZRANB2PURBMEOX2; LOC105375166ARHGEFFAM5CROCK2EP400YTHDC2LOC440434UGT2A3
Genes (12): ROCK2, YTHDC2, BABAM2, UGT2A3, NEO1, VPS52, ZRANB2, PURB, BRINP3, ABCC4, FLRT2, EP400
